Source: Rummagene, which extracts columns of genes from supplementary tables. Genes are given as human symbols even where the study used another organism, and not in the table's order.

Genes (10): TAS1R3, ABCC8, SLC2A2, MGAM, SLC5A1, GAPDH, AMY2A, TRPM5, SI, GLP1R
Column: main.nxml--Target_gene
Caption: the nucleotide database of the National Center for Biotechnology Information and are listed in **Table 1**  Primers used for the RT-PCR and quantitative RT-PCRGLUT2GLUT8GLUT9aSGLT1Kir6.1Kir6.2SUR2ASUR2BSUR1T1R3TRPM5AMY2AMGAMSIβ-actinGLP-1RGAPDH

Paper: PMC9189227
